Source: Rummagene, which extracts columns of genes from supplementary tables. Genes are given as human symbols even where the study used another organism, and not in the table's order.

Genes (13): ARL6IP4, AZIN1, EHBP1L1, FLNB, FN1, IFI30, IGFBP7, LGALS9, MLLT6, NCSTN, PSENEN, SON, TUBB4B
Column: lqad092.nxml--Gene
Caption: of high importance since they may potentially change the protein products. A list of **1**  Coding sites displaying notable editing differences between the COVID-19 group and the controlsNCSTNFN1FLNBIGFBP7AZIN1TUBB4BEHBP1L1ARL6IP4LGALS9MLLT6IFI30PSENENSON

Paper: PMC10583280
